Paper: PMC4537304 (part 1 of 2)
Gene lists read by software from the paper's tables and supplementary files (Rummagene). Names were converted to human gene symbols, whatever the organism studied; row order is not kept.

Column: pone.0134731.s004.xlsx-Sheet1-Unnamed_4
Caption: p53 mutation and focal amplifications of PIK3CA, SOX2, NOTCH2, and IGF1R. S1, S2 and **S3**  Summary of mutations in squamous cell tumor from the patient with 5 months disease stabilization detected on next generation.(XLSX)  Click here for additional data file
Genes (7): ARID2, CDKN2A, FLT4, NFE2L2, NOTCH4, STAG2, TP53

Column: pone.0134731.s005.xls-Sheet1-Supplemental_Table_4_Whole_exome_analysis_of_tumor_from_the_patient_with_complete_response_on_sorafenib
Caption: the esophagectomy specimen from the patient with complete response and results are shown in **S4 Table**  Whole exome analysis of tumor from the patient with complete response on sorafenib.(XLS)  Click here for additional data file
Genes (1709): A1BG, A2M, AADAT, AASDH, ABCA12, ABCA13, ABCC11, ABCC12, ABCC5, ABCC8, ABCD1, ABCD2, ABCG1, ABHD17B, ABHD18, ABI3BP, ABRAXAS2, ABTB3, ACACB, ACAD8, ACAD9, ACBD4, ACE, ACOT4, ACOXL, ACP5, ACP6, ACSL1, ACSS2, ACTN1, ACTN2, ADAM29, ADAM30, ADAM33, ADAMTS1, ADAMTS14, ADAMTS19, ADAMTS2, ADAMTS8, ADAR, ADCY2, ADCY5, ADGB, ADGRA1, ADGRD1, ADGRE1, ADGRE2, ADGRG2, ADGRG3, ADGRG4, ADGRL2, ADGRL3, ADGRL4, ADGRV1, AEBP1, AEBP2, AFF3, AFMID, AGA, AGO2, AGRN, AGTPBP1, AICDA, AIFM1, AIPL1, AKAP6, AKAP8, AKR1C8, AKT3, ALAD, ALDH1A2, ALDH1L1, ALG13, ALG8, ALOX12B, ALOX15, ALOX5, ALOXE3, ALPK1, ALX4, AMHR2, AMPH, AMTN, AMZ2, ANAPC1, ANAPC2, ANK1, ANK2, ANK3, ANKFY1, ANKHD1-EIF4EBP3, ANKLE1, ANKMY1, ANKRD11, ANKRD17, ANKRD52, ANO2, ANO4, ANO5, ANXA5, AP3B1, AP4B1, APBB3, APC2, APOA4, APOBEC3G, APOH, AR, ARAP3, ARHGAP20, ARHGAP22, ARHGAP26, ARHGAP27, ARHGAP35, ARHGEF12, ARHGEF18, ARID5B, ARL6IP6, ARMC3, ARNT, ARPC1B, ARRB1, ASB14, ASGR1, ASIC3, ASNS, ASZ1, ATAD5, ATG16L1, ATP10D, ATP11C, ATP13A4, ATP2A3, ATP2B2, ATP6V0A2, ATP7B, ATP8B4, ATP9A, ATRN, ATRNL1, ATXN7L2, AUP1, AVEN, AVIL, AVPR1A, AZI2, B3GAT1, B3GNT6, B4GALNT3, B4GALNT4, B4GALT3, BAALC, BARD1, BARHL2, BBOF1, BBS12, BCAS1, BCAS3, BCL11A, BCL9L, BCO2, BEND3, BEND6, BHLHE22, BHMT2, BIN2, BLTP3B, BMAL1, BMPR2, BOD1, BPIFB6, BPTF, BRINP1, BTBD17, BTBD2, BTBD3, BTBD7, BTBD8, C10orf88, C10orf90, C11orf87, C17orf78, C1orf116, C1orf35, C22orf23, C2orf42, C3orf22, C3orf70, C4orf17, CA13, CA5B, CACNA1A, CACNA1B, CACNA1C, CACNA1F, CACNA1G, CACNA1H, CACNA2D1, CACNA2D3, CACNG4, CACTIN, CADM1, CADPS, CAGE1, CALB1, CALD1, CAMK2G, CAMKMT, CAMKV, CAMSAP3, CAPN15, CAPN5, CARD14, CASP12, CASQ2, CBR1, CBY2, CC2D2A, CC2D2B, CCDC116, CCDC120, CCDC159, CCDC170, CCDC185, CCDC62, CCDC69, CCDC77, CCDC80, CCL25, CCN4, CCR10, CCR9, CD300A, CD36, CD47, CD48, CD58, CD70, CD82, CD9, CDA, CDH11, CDH13, CDH17, CDH22, CDH23, CDH8, CDHR5, CDK17, CDK5, CDK5RAP2, CEACAM1, CEACAM19, CECR2, CELF3, CELSR3, CEMIP2, CEP128, CEP170, CEP250, CEP55, CEP68, CES5A, CFAP100, CFAP299, CFAP410, CFAP52, CFAP90, CFH, CGB7, CGNL1, CHD2, CHD5, CHMP6, CHORDC1, CHRNA4, CHRNB1, CHTOP, CIAO2A, CITED4, CKAP5, CLASRP, CLDN5, CLIC6, CLIP2, CLK1, CLK4, CLOCK, CLPB, CLPTM1, CLVS1, CMIP, CMSS1, CMTM2, CMTM4, CMYA5, CNGB1, CNKSR3, CNNM4, CNTLN, CNTN4, CNTN5, CNTN6, CNTNAP4, COG5, COL12A1, COL13A1, COL20A1, COL21A1, COL22A1, COL23A1, COL25A1, COL27A1, COL4A6, COL6A1, COL6A2, COL6A3, COL6A5, COL9A1, COMMD8, COPE, COQ8A, CORIN, CORO1A, CPA6, CPEB2, CPED1, CPNE6, CPO, CPZ, CRACD, CRACR2A, CRB1, CRB3, CREB5, CREBBP, CRHBP, CRHR1, CROCC, CRTAC1, CRY1, CRYBG2, CS, CSDE1, CSE1L, CSMD1, CSMD3, CSPP1, CSTF2T, CTBP1, CTNNA2, CTNNA3, CTSD, CTSG, CTTNBP2, CTU1, CTU2, CUL9, CXADR, CXCL16, CYB561A3, CYFIP2, CYP27B1, CYP2C9, CYP46A1, CYP8B1, CYTH4, DAB2IP, DACH1, DACT1, DAGLA, DAOA, DAP3, DAPK1, DAPP1, DAZAP1, DBF4B, DBT, DCAF6, DCHS1, DCLK1, DCUN1D2, DDAH2, DDR2, DDX10, DDX19A, DDX25, DDX54, DEFB115, DEFB119, DEGS2, DENND1C, DENND2B, DEPDC7, DGCR8, DGKB, DGKG, DGKH, DGKI, DGKZ, DHODH, DHX29, DHX36, DHX40, DHX9, DIP2A, DIP2C, DIPK1C, DIS3L, DLD, DLGAP1, DMBT1, DMBX1, DNAAF11, DNAAF5, DNAAF9, DNAH1, DNAH10, DNAH11, DNAH14, DNAH2, DNAH3, DNAH7, DNAH8, DNAH9, DNAJC10, DNAJC13, DNAJC3, DNAJC7, DNHD1, DNM1L, DNM2, DNMT1, DOCK1, DOCK10, DOCK3, DOCK5, DOCK6, DOK5, DOP1A, DPH1, DPP6, DPP7, DPYD, DRC7, DSCAM, DSCAML1, DSP, DST, DTNBP1, DYRK1A, DYTN, DZIP3, E2F7, EBF1, EBF3, EDNRB, EDRF1, EEPD1, EGFR, EGLN2, EGR4, EHHADH, EIF2B5, EIF4G1, ELANE, ELAPOR2, ELN, EMB, EML2, EML3, ENAH, ENGASE, ENOX2, ENTPD4, ENTPD5, ENTPD6, ENTREP2, EPB41L1, EPG5, EPHA1, EPHA3, EPPK1, EPRS1, EPS15L1, EPS8L1, EPYC, ERBB2, ERC1, ERC2, ERCC2, ERCC5, ERGIC3, ESCO2, ESYT3, ETFA, EVC, EVC2, EVI5L, EVPL, EVX2, EXOC4, EXOC7, EXTL3, EYS, F13A1, F2, FAM114A1, FAM135A, FAM13A, FAM178B, FAM181B, FAM184B, FAM20B, FAM20C, FAM234A, FAM50B, FAM53A, FAM53B, FAM9B, FAR2, FARSA, FAS, FASTK, FAT1, FAT2, FAT3, FBN1, FBN2, FBXL17, FBXO7, FBXO9, FBXW11, FCER2, FCHO2, FCHSD1, FCHSD2, FCN2, FCN3, FER, FGD4, FGF11, FKBP6, FLG, FLII, FLNA, FLNB, FMN1, FMN2, FMNL2, FMO1, FNDC1, FNDC11, FOXK2, FOXP2, FRAS1, FREM2, FRMD3, FRMPD1, FRMPD2, FRY, FRYL, FSHR, FSTL4, FTHL17, FYB1, FYB2, FYCO1, FZD10, FZD8, FZD9, GABRB1, GABRG1, GABRG3, GAD2, GADD45G, GAL3ST4, GALNT11, GALNT6, GALR3, GANAB, GBX2, GCFC2, GCGR, GCN1, GCNT7, GEMIN4, GET4, GFPT2, GFRAL, GFUS, GIT1, GLI2, GLP1R, GLRA1, GLT1D1, GMCL2, GNA15, GP2, GPAM, GPATCH2L, GPATCH8, GPC1, GPC6, GPD1, GPR141, GPR148, GPR152, GPR158, GPR161, GPR179, GPRC6A, GPT, GPX3, GPX5, GRAMD1A, GRB14, GREB1, GRIK4, GRIN1, GRIN3A, GRIN3B, GRIP2, GRK6, GRM5, GRM6, GRM7, GRM8, GSAP, GSE1, GSG1L, GSN, GYPA, HABP4, HAP1, HAS3, HAUS5, HAUS6, HAVCR1, HBE1, HCK, HDAC9, HDDC2, HDX, HEATR1, HECTD4, HELLS, HELZ, HERC6, HES7, HEY1, HGSNAT, HHIP, HHIPL2, HIF3A, HIRA, HIVEP1, HLA-DPB1, HLA-G, HLCS, HMGCL, HMGCLL1, HMGCS2, HMX2, HOXA1, HOXD8, HPD, HPSE2, HPX, HRNR, HS3ST2, HS3ST4, HS6ST2, HSD11B1L, HSD17B13, HTR1F, HTR4, HTR6, HYAL3, HYDIN, IARS1, ICE1, ICE2, IDUA, IFFO1, IGF1, IGFBP1, IHO1, IKBKE, IL15RA, IL17C, IL17RE, IL1R2, IL7, ILRUN, IMPG2, INCENP, INPP4B, INPP5A, INPP5D, INSYN2A, INTS15, INTS9, IP6K1, IPO4, IRAG1, IRF4, IRS2, IRX1, ITGA1, ITGA4, ITGA5, ITGB4, ITSN1, IYD, JAG1, JAG2, JAKMIP1, JCAD, JMJD1C, JMJD4, JPH1, KARS1, KAT2A, KAT8, KCNA4, KCNB1, KCNH4, KCNH8, KCNJ12, KCNJ2, KCNK4, KCNMB4, KCP, KCTD20, KDELR1, KHNYN, KIAA0930, KIAA1210, KIF15, KIF16B, KIF18A, KIF20A, KIF26A, KIF26B, KIF2A, KIF5A, KLF1, KLHL1, KLHL12, KLHL36, KLK10, KLK8, KMT2B, KNCN, KPNA7, KRT13, KRT14, KRT19, KRT20, KRT35, KRT8, KRT86, KRTAP10-6, KRTAP10-8, KRTAP19-1, KRTAP4-11, KRTAP6-1, KRTAP9-9, KSR1, KSR2, L3MBTL1, L3MBTL4, LAMA1, LAMA2, LAMA3, LAMA5, LAMB2, LAMP2, LAMP5, LARGE2, LARP1, LBH, LCE4A, LCN12, LCN15, LDB2, LEFTY1, LEKR1, LGR6, LHFPL5, LHX4, LIG3, LIMK2, LMAN1, LMCD1, LMNTD2, LMO1, LMO2, LMO4, LMX1A, LOXHD1, LPCAT2, LPCAT4, LPO, LRBA, LRCH1, LRCH3, LRFN4, LRP12, LRP1B, LRPPRC, LRRC4C, LRRC70, LRRIQ1, LRRK1, LRRN1, LRRN4, LRTOMT, LTBP3, LTF, LY6K, LYVE1, LZTS1, MAD1L1, MADD, MAF, MAGEB18, MAGEC3, MAGI1, MAML2, MAP1B, MAP3K2, MAP3K3, MAP3K6, MAP4K2, MAP4K3, MAPK8IP2, MAPKAPK5, MARK3, MASP1, MAST3, MAST4, MATN2, MAZ, MCM3AP, MCTP1, MDGA1, MDH2, MECOM, MED12, MED12L, MED14, MED16, MED17, MED25, MED8, MEGF8, MEI1, MET, METTL6, MFAP2, MFN1, MGAM, MGAT3, MGAT4B, MGAT5, MIA3, MIB1, MICALL2, MIDN, MIMS1, MINK1, MIPOL1, MITF, MKI67, MKNK2, MKS1, MLLT10, MLPH, MMP16, MMP20, MMP24, MMP8, MMS19, MND1, MON1B, MORC3, MPP2, MPP4, MROH6, MROH7, MRPL43, MRPS27, MS4A10, MS4A4A, MSLN, MTA3, MTCL2, MTR, MTRF1, MUC16, MUC2, MUC5B, MUC6, MYC, MYCBP2, MYH1, MYH11, MYH13, MYH14, MYH15, MYH2, MYH6, MYH8, MYL4, MYO10, MYO15A, MYO19, MYO1G, MYO1H, MYO7A, MYO9A, MYOM2, MYT1L, MZT2A, N4BP2L2, NAALAD2, NADK, NADK2, NALCN, NALF1, NARS1, NBAS, NBEA, NBEAL1, NCBP1, NCR1, NDUFB6, NDUFS2, NEDD1, NEIL1, NEIL3, NEK1, NEK10, NEK11, NEK8, NEK9, NELL1, NELL2, NEURL1B, NF2, NFATC2IP, NFATC3, NFE2L1, NFIA, NFIX, NFXL1, NHERF4, NID1, NIF3L1, NINL, NIT2, NKX2-2, NLGN4X, NLRC3, NLRP1, NLRP3, NLRP6, NLRP7, NLRP9, NMU, NOD2, NOTO, NOX4, NPBWR2, NPC1, NPC1L1, NPEPPS, NPHP3, NPLOC4, NPR2, NPY, NR2C1, NRG1, NRIP3, NRP1, NRSN2, NRXN1, NRXN2, NRXN3, NSD1, NSG1, NSMCE1, NSUN5, NSUN7, NTM, NTNG1, NTNG2, NTPCR, NUCLEOLIN, NUGGC, NUP205, NXF3, NXT2, NYAP2, OBSCN, ODAM, OPCML, OPLAH, OR13C3, OR1N2, OR2V2, OR2Y1, OR4A15, OR4C6, OR52H1, OR5AS1, OR5D18, OR8H2, OR8I2, OR9Q1, ORC6, OSBP2, OSBPL2, OSBPL7, OTOF, OTOL1, OTP, OTUD7A, OTX2, OXNAD1, P2RX4, P2RX5, PABPC1L, PABPC4L, PAGE5, PAK1IP1, PALM3, PAM, PANX2, PAPPA, PAQR8, PARD3B, PARP14, PATJ, PAX1, PAXBP1, PBXIP1, PCCA, PCCB, PCDH7, PCDH8, PCDH9, PCDHA2, PCDHA4, PCDHA5, PCDHAC1, PCDHB14, PCDHB3, PCDHB8, PCDHGA6, PCDHGB6, PCDHGC3, PCLO, PCNT, PCNX2, PCOLCE2, PCSK4, PDCD1, PDE4D, PDGFRA, PDHA2, PDK3, PDLIM1, PDZD2, PDZD4, PDZD7, PEAR1, PELP1, PER2, PEX16, PEX5L, PEX6, PFKFB3, PGAP2, PGAP6, PGK2, PGLYRP2, PGM3, PHACTR1, PHF14, PHKB, PHKG2, PHLDB1, PHYHIPL, PIEZO1, PIGT, PIK3C3, PIK3CA, PIK3R6, PIKFYVE, PIP5K1C, PITRM1, PIWIL1, PIWIL4, PKD2L1, PKHD1, PKLR, PKN1, PKN2, PKNOX2, PKP3, PLA2G4E, PLA2G4F, PLA2G6, PLB1, PLCB1, PLCB3, PLCH1, PLCZ1, PLEK, PLEKHA7, PLEKHA8, PLEKHF1, PLEKHG1, PLEKHH2, PLEKHM3, PLSCR3, PLXNA1, PLXNA2, PLXNC1, PLXND1, PMEL, PML, PMPCA, PNLDC1, PNLIP, PNPLA2, PNPLA6, PNPLA7, PODN, POLD1, POLM, POLR1F, POLR3A, POLRMT, POR, POSTN, POT1, PPAN-P2RY11, PPCDC, PPFIA1, PPFIBP1, PPHLN1, PPOX, PPP1R3C, PPP2CA, PPP2R1A, PPP2R2B, PPP4R1, PPP4R3C, PPP6R1, PRAM1, PRB2, PRDM1, PRDM2, PRDM6, PRDM7, PRDM8, PREX1, PREX2, PRKAA1, PRKCB, PRKCG, PRKD1, PRKG2, PRMT7, PRODH2, PROKR2, PROSER1, PROSER3, PRR29, PRRC2A, PRRT1, PRSS12, PRSS53, PSEN2, PSMA1, PSMD11, PSME4, PTCHD4, PTGS1, PTH2R, PTK2B, PTP4A3, PTPN13, PTPRB, PTPRF, PTPRG, PTPRM, PTPRO, PTPRQ, PTPRT, PVRIG, PXDN, PYM1, PZP, QRICH2, QSER1, QSOX1, RAB3C, RAB3GAP2, RABEPK, RABGAP1, RABGAP1L, RAD51D, RADIL, RAE1, RAF1, RALGAPA2, RAP1GAP2, RAPGEF1, RAPGEF2, RAPH1, RASA1, RASA3, RASEF, RASGRF2, RASL10B, RBFOX1, RBM11, RBM15, RBM33, RBM34, RBM47, RBM4B, RBMS1, RBP1, RECK, REEP4, REEP6, REPS1, REXO2, RFX2, RGL1, RGMA, RHBDF2, RHOT2, RIMS1, RIMS2, RIOK2, RNF123, RNF144A, RNF150, RNF152, RNF187, RNF38, RNFT2, RNH1, RNPC3, RNPEPL1, ROBO2, ROBO4, ROGDI, RPA1, RPL10L, RPL13A, RPL21, RPL27, RPL6, RPP14, RPS6KB2, RPS6KC1, RPS8, RPSA2, RSF1, RSPH6A, RTEL1, RUBCN, RUNDC3A, RUSC2, RXFP3, RYBP, RYR1, RYR2, S100B, SACK1B, SACK1H, SAMHD1, SAMSN1, SAT2, SBK2, SBSPON, SCAMP1, SCARF1, SCN10A, SCN5A, SCN9A, SCO1, SCRIB, SCYL1, SDK1, SEC14L3, SEC14L4, SEC24B, SEC63, SECISBP2, SECTM1, SEH1L, SEL1L, SELL, SEMA5B, SEMA6D, SEPTIN4, SEPTIN9, SERPINB13, SERPINF2, SETBP1, SETD1A, SEZ6L, SFMBT1, SFMBT2, SFPQ, SFRP4, SFSWAP, SFTPA2, SFXN4, SGK2, SGMS2, SGSM1, SH3PXD2B, SHANK1, SHANK2, SHC3, SHOC1, SHROOM3, SIGLEC7, SIGLEC9, SIK1, SIRPB2, SIRPD, SIT1, SIX4, SKAP1, SLA2, SLC12A1, SLC12A4, SLC12A5, SLC16A10, SLC16A12, SLC16A13, SLC18A1, SLC1A2, SLC1A7, SLC22A23, SLC22A9, SLC24A4, SLC25A30, SLC25A35, SLC25A37, SLC25A45, SLC27A3, SLC2A13, SLC2A14, SLC31A2, SLC34A3, SLC35F3, SLC35G5, SLC38A6, SLC39A10, SLC41A1, SLC43A1, SLC45A2, SLC4A4, SLC4A8, SLC5A10, SLC6A11, SLC6A14, SLC7A10, SLC8A1, SLC9A3, SLC9C1, SLCO1B3, SLCO4A1, SLCO5A1, SLF1, SLFN12L, SLIT3, SLITRK6, SLN, SLURP1, SLX4IP, SMARCA2, SMARCAL1, SMARCD3, SMC1A, SMC3, SMG1, SMG8, SMIM43, SMPD4, SMTNL1, SMYD5, SND1, SNX22, SNX8, SORCS1, SOX1, SOX14, SOX5, SOX7, SPACA3, SPAG17, SPAG4, SPARC, SPATA31G1, SPDYC, SPHK1, SPIN4, SPINT3, SPMIP7, SPNS2, SPRING1, SPRR2G, SPTA1, SPTAN1, SPTB, SPTBN2, SRD5A3, SRL, SRPK1, SRRM1, SSTR1, ST6GALNAC6, ST7, STAC, STAT3, STAT6, STC1, STIMATE, STK24, STK3, STK31, STK33, STRC, STT3B, STX10, STX18, STXBP2, SUGCT, SUPT20HL1, SVEP1, SYCE1L, SYDE1, SYDE2, SYNJ2, SYNPO, SYT4, SYT6, SZT2, TAB1, TACC1, TAS1R1, TBC1D10B, TBC1D14, TBC1D9B, TBCD, TBX19, TBX5, TBXA2R, TCHHL1, TCL1B, TCTN2, TDO2, TDRD6, TECRL, TEKTL1, TELO2, TENM2, TENM4, TEP1, TERB1, TET1, TEX55, TFEB, TG, TGDS, TGFBI, TGM6, THBS4, THOP1, THPO, THRAP3, THRB, THSD7A, THSD7B, TIA1, TIAM1, TJAP1, TLE1, TLE2, TLE3, TLL2, TMED8, TMEM107, TMEM131, TMEM132A, TMEM132E, TMEM134, TMEM181, TMEM192, TMEM198, TMEM204, TMEM258, TMEM51, TMEM63B, TMEM63C, TMOD4, TMPRSS15, TMPRSS9, TMX3, TNNT3, TNRC18, TNRC6A, TNS1, TOMM22, TOP2A, TOR4A, TP53, TP63, TPCN2, TPD52L1, TPGS2, TPM2, TRA2B, TRAF6, TRAF7, TRAK1, TRANK1, TRAPPC11, TRAPPC9, TREML4, TRHDE, TRIM16, TRIM41, TRIM42, TRIM50, TRIM56, TRIM6-TRIM34, TRMT2B, TRPA1, TRPC1, TRPC7, TRPM1, TRPM2, TRPM3, TRPT1, TRPV4, TSEN54, TSLIG3A, TSPAN11, TSPEAR, TTC17, TTC23L, TTC38, TTC39A, TTC7B, TTLL12, TTN, TTYH3, TUB, TUBD1, TUBE1, TUBGCP2, TUSC3, TXNDC15, TXNRD1, TXNRD3, UACA, UBASH3A, UBE3C, UBE4A, UBN1, UBN2, UBR4, UBR5, UGT1A8, ULK1, UMODL1, UNC13A, UNC5B, UNC5D, UNC80, UPP2, UQCRC1, UROC1, USH1C, USH2A, USP15, USP32, USP43, USP48, UTP14C, UTP20, VAC14, VASH1, VAT1L, VCPIP1, VMA21, VPS33B, VPS37C, VPS51, VPS8, VPS9D1, VWA5B1, VWA5B2, VWA8, VWDE, VWF, WDFY3, WDR11, WDR17, WDR19, WDR26, WDR33, WDR44, WDR59, WDR7, WDR89, WFDC11, WHRN, WNT7B, WSCD2, WWP1, XIRP1, XPNPEP2, XPO1, XRN1, YTHDC2, ZAN, ZAR1L, ZBTB41, ZBTB46, ZBTB7A, ZCCHC14, ZCCHC8, ZCWPW2, ZDHHC13, ZDHHC14, ZEB1, ZEB2, ZFAND3, ZFAT, ZFHX3, ZFHX4, ZFP28, ZFP64, ZFP69B, ZFPL1, ZGPAT, ZIC1, ZIC3, ZKSCAN2, ZKSCAN7, ZMYM3, ZNF101, ZNF141, ZNF174, ZNF175, ZNF189, ZNF208, ZNF268, ZNF280C, ZNF300, ZNF324, ZNF365, ZNF385B, ZNF385D, ZNF414, ZNF419, ZNF426, ZNF469, ZNF521, ZNF536, ZNF548, ZNF563, ZNF569, ZNF595, ZNF596, ZNF606, ZNF610, ZNF623, ZNF679, ZNF680, ZNF717, ZNF718, ZNF737, ZNF773, ZNF816, ZP4, ZPBP, ZPBP2, ZPLD1, ZSCAN26, ZSCAN9, ZXDB, ZXDC, ZZEF1

Column: pone.0134731.s005.xls-Sheet1-Unnamed_44
Genes (1705): A1BG, A2M, AADAT, AASDH, ABCA12, ABCA13, ABCC11, ABCC12, ABCC5, ABCC8, ABCD1, ABCD2, ABCG1, ABHD17B, ABHD18, ABI3BP, ABRAXAS2, ABTB3, ACACB, ACAD8, ACAD9, ACBD4, ACE, ACOT4, ACOXL, ACP5, ACP6, ACSL1, ACSS2, ACTN1, ACTN2, ADAM29, ADAM30, ADAM33, ADAMTS1, ADAMTS14, ADAMTS19, ADAMTS2, ADAMTS8, ADAR, ADCY2, ADCY5, ADGB, ADGRA1, ADGRD1, ADGRE1, ADGRE2, ADGRG2, ADGRG3, ADGRG4, ADGRL2, ADGRL3, ADGRL4, ADGRV1, AEBP1, AEBP2, AFF3, AFMID, AGA, AGO2, AGRN, AGTPBP1, AICDA, AIFM1, AIPL1, AKAP6, AKAP8, AKR1C8, AKT3, ALAD, ALDH1A2, ALDH1L1, ALG13, ALG8, ALOX12B, ALOX15, ALOX5, ALOXE3, ALPK1, ALX4, AMHR2, AMPH, AMTN, AMZ2, ANAPC1, ANAPC2, ANK1, ANK2, ANK3, ANKFY1, ANKHD1-EIF4EBP3, ANKLE1, ANKMY1, ANKRD11, ANKRD17, ANKRD52, ANO2, ANO4, ANO5, ANXA5, AP3B1, AP4B1, APBB3, APC2, APOA4, APOBEC3G, APOH, AR, ARAP3, ARHGAP20, ARHGAP22, ARHGAP26, ARHGAP27, ARHGAP35, ARHGEF12, ARHGEF18, ARID5B, ARL6IP6, ARMC3, ARNT, ARPC1B, ARRB1, ASB14, ASGR1, ASIC3, ASNS, ASZ1, ATAD5, ATG16L1, ATP10D, ATP11C, ATP13A4, ATP2A3, ATP2B2, ATP6V0A2, ATP7B, ATP8B4, ATP9A, ATRN, ATRNL1, ATXN7L2, AUP1, AVEN, AVIL, AVPR1A, AZI2, B3GAT1, B3GNT6, B4GALNT3, B4GALNT4, B4GALT3, BAALC, BARD1, BARHL2, BBOF1, BBS12, BCAS1, BCAS3, BCL11A, BCL9L, BCO2, BEND3, BEND6, BHLHE22, BHMT2, BIN2, BLTP3B, BMAL1, BMPR2, BOD1, BPIFB6, BPTF, BTBD17, BTBD2, BTBD3, BTBD7, BTBD8, C10orf88, C10orf90, C11orf87, C17orf78, C1orf116, C1orf35, C22orf23, C2orf42, C3orf22, C3orf70, C4orf17, CA13, CA5B, CACNA1A, CACNA1B, CACNA1C, CACNA1F, CACNA1G, CACNA1H, CACNA2D1, CACNA2D3, CACNG4, CACTIN, CADM1, CADPS, CAGE1, CALB1, CALD1, CAMK2G, CAMKMT, CAMKV, CAMSAP3, CAPN15, CAPN5, CARD14, CASP12, CASQ2, CBR1, CBY2, CC2D2A, CC2D2B, CCDC116, CCDC120, CCDC159, CCDC170, CCDC185, CCDC62, CCDC69, CCDC77, CCDC80, CCL25, CCN4, CCR10, CCR9, CD300A, CD36, CD47, CD48, CD58, CD70, CD82, CD9, CDA, CDH11, CDH13, CDH17, CDH22, CDH23, CDH8, CDHR5, CDK17, CDK5, CDK5RAP2, CEACAM1, CEACAM19, CECR2, CELF3, CELSR3, CEMIP2, CEP128, CEP170, CEP250, CEP55, CEP68, CES5A, CFAP100, CFAP299, CFAP410, CFAP52, CFAP90, CFH, CGB7, CGNL1, CHD2, CHD5, CHMP6, CHORDC1, CHRNA4, CHRNB1, CHTOP, CIAO2A, CITED4, CKAP5, CLASRP, CLDN5, CLIC6, CLIP2, CLK1, CLK4, CLOCK, CLPB, CLPTM1, CLVS1, CMIP, CMSS1, CMTM2, CMTM4, CMYA5, CNGB1, CNKSR3, CNNM4, CNTLN, CNTN4, CNTN5, CNTN6, CNTNAP4, COG5, COL12A1, COL13A1, COL20A1, COL21A1, COL22A1, COL23A1, COL25A1, COL27A1, COL4A6, COL6A1, COL6A2, COL6A3, COL6A5, COL9A1, COMMD8, COPE, COQ8A, CORIN, CORO1A, CPA6, CPEB2, CPED1, CPNE6, CPO, CPZ, CRACD, CRACR2A, CRB1, CRB3, CREB5, CREBBP, CRHBP, CRHR1, CROCC, CRTAC1, CRY1, CRYBG2, CS, CSDE1, CSE1L, CSMD1, CSMD3, CSPP1, CSTF2T, CTBP1, CTNNA2, CTNNA3, CTSD, CTSG, CTTNBP2, CTU1, CTU2, CUL9, CXADR, CXCL16, CYB561A3, CYFIP2, CYP27B1, CYP2C9, CYP46A1, CYP8B1, CYTH4, DAB2IP, DACH1, DACT1, DAGLA, DAOA, DAP3, DAPK1, DAPP1, DAZAP1, DBF4B, DBT, DCAF6, DCHS1, DCLK1, DCUN1D2, DDAH2, DDR2, DDX10, DDX19A, DDX25, DDX54, DEFB115, DEFB119, DEGS2, DENND1C, DENND2B, DEPDC7, DGCR8, DGKB, DGKG, DGKH, DGKI, DGKZ, DHODH, DHX29, DHX36, DHX40, DHX9, DIP2A, DIP2C, DIPK1C, DIS3L, DLD, DLGAP1, DMBT1, DMBX1, DNAAF11, DNAAF5, DNAAF9, DNAH1, DNAH10, DNAH11, DNAH14, DNAH2, DNAH3, DNAH7, DNAH8, DNAH9, DNAJC10, DNAJC13, DNAJC3, DNAJC7, DNHD1, DNM1L, DNM2, DNMT1, DOCK1, DOCK10, DOCK3, DOCK5, DOCK6, DOK5, DOP1A, DPH1, DPP6, DPP7, DPYD, DRC7, DSCAM, DSCAML1, DSP, DST, DTNBP1, DYRK1A, DYTN, DZIP3, E2F7, EBF1, EBF3, EDNRB, EDRF1, EEPD1, EGFR, EGLN2, EGR4, EHHADH, EIF2B5, EIF4G1, ELANE, ELAPOR2, ELN, EMB, EML2, EML3, ENAH, ENGASE, ENOX2, ENTPD4, ENTPD5, ENTPD6, ENTREP2, EPB41L1, EPG5, EPHA1, EPHA3, EPPK1, EPRS1, EPS15L1, EPS8L1, EPYC, ERBB2, ERC1, ERC2, ERCC2, ERCC5, ERGIC3, ESCO2, ESYT3, ETFA, EVC, EVC2, EVI5L, EVPL, EVX2, EXOC4, EXOC7, EXTL3, EYS, F13A1, F2, FAM114A1, FAM135A, FAM13A, FAM178B, FAM181B, FAM184B, FAM20B, FAM20C, FAM234A, FAM50B, FAM53A, FAM53B, FAM9B, FAR2, FARSA, FAS, FASTK, FAT1, FAT2, FAT3, FBN1, FBN2, FBXL17, FBXO7, FBXO9, FBXW11, FCER2, FCHO2, FCHSD1, FCHSD2, FCN2, FCN3, FER, FGD4, FGF11, FKBP6, FLG, FLII, FLNA, FLNB, FMN1, FMN2, FMNL2, FMO1, FNDC1, FNDC11, FOXK2, FOXP2, FRAS1, FREM2, FRMD3, FRMPD1, FRMPD2, FRY, FRYL, FSHR, FSTL4, FTHL17, FYB1, FYB2, FYCO1, FZD10, FZD8, FZD9, GABRB1, GABRG1, GABRG3, GAD2, GADD45G, GAL3ST4, GALNT11, GALNT6, GALR3, GANAB, GBX2, GCFC2, GCGR, GCN1, GCNT7, GEMIN4, GET4, GFPT2, GFRAL, GFUS, GIT1, GLI2, GLP1R, GLRA1, GLT1D1, GMCL2, GNA15, GP2, GPAM, GPATCH2L, GPATCH8, GPC1, GPC6, GPD1, GPR141, GPR148, GPR152, GPR158, GPR161, GPR179, GPRC6A, GPT, GPX3, GPX5, GRAMD1A, GRB14, GREB1, GRIK4, GRIN1, GRIN3A, GRIN3B, GRIP2, GRK6, GRM5, GRM6, GRM7, GRM8, GSAP, GSE1, GSG1L, GSN, GYPA, HABP4, HAP1, HAS3, HAUS5, HAUS6, HAVCR1, HBE1, HCK, HDAC9, HDDC2, HDX, HEATR1, HECTD4, HELLS, HELZ, HERC6, HES7, HEY1, HGSNAT, HHIP, HHIPL2, HIF3A, HIRA, HIVEP1, HLA-DPB1, HLA-G, HLCS, HMGCL, HMGCLL1, HMGCS2, HMX2, HOXA1, HOXD8, HPD, HPSE2, HPX, HRNR, HS3ST2, HS3ST4, HS6ST2, HSD11B1L, HSD17B13, HTR1F, HTR4, HTR6, HYAL3, HYDIN, IARS1, ICE1, ICE2, IDUA, IFFO1, IGF1, IGFBP1, IHO1, IKBKE, IL15RA, IL17C, IL17RE, IL1R2, IL7, ILRUN, IMPG2, INCENP, INPP4B, INPP5A, INPP5D, INSYN2A, INTS15, INTS9, IP6K1, IPO4, IRAG1, IRF4, IRS2, IRX1, ITGA1, ITGA4, ITGA5, ITGB4, ITSN1, IYD, JAG1, JAG2, JAKMIP1, JCAD, JMJD1C, JMJD4, JPH1, KARS1, KAT2A, KAT8, KCNA4, KCNB1, KCNH4, KCNH8, KCNJ12, KCNJ2, KCNK4, KCNMB4, KCP, KCTD20, KDELR1, KHNYN, KIAA0930, KIAA1210, KIF15, KIF16B, KIF18A, KIF20A, KIF26A, KIF26B, KIF2A, KIF5A, KLF1, KLHL1, KLHL12, KLHL36, KLK10, KLK8, KNCN, KPNA7, KRT13, KRT14, KRT19, KRT20, KRT35, KRT8, KRT86, KRTAP10-6, KRTAP10-8, KRTAP19-1, KRTAP4-11, KRTAP6-1, KRTAP9-9, KSR1, KSR2, L3MBTL1, L3MBTL4, LAMA1, LAMA2, LAMA3, LAMA5, LAMB2, LAMP2, LAMP5, LARGE2, LARP1, LBH, LCE4A, LCN12, LCN15, LDB2, LEFTY1, LEKR1, LGR6, LHFPL5, LHX4, LIG3, LIMK2, LMAN1, LMCD1, LMNTD2, LMO1, LMO2, LMO4, LMX1A, LOXHD1, LPCAT2, LPCAT4, LPO, LRBA, LRCH1, LRCH3, LRFN4, LRP12, LRP1B, LRPPRC, LRRC4C, LRRC70, LRRIQ1, LRRK1, LRRN1, LRRN4, LRTOMT, LTBP3, LTF, LY6K, LYVE1, LZTS1, MAD1L1, MADD, MAF, MAGEB18, MAGEC3, MAGI1, MAML2, MAP1B, MAP3K2, MAP3K3, MAP3K6, MAP4K2, MAP4K3, MAPK8IP2, MAPKAPK5, MARK3, MASP1, MAST3, MAST4, MATN2, MAZ, MCM3AP, MCTP1, MDGA1, MDH2, MECOM, MED12, MED12L, MED14, MED16, MED17, MED25, MED8, MEGF8, MEI1, MET, METTL6, MFAP2, MFN1, MGAM, MGAT3, MGAT4B, MGAT5, MIA3, MIB1, MICALL2, MIDN, MIMS1, MINK1, MIPOL1, MITF, MKI67, MKNK2, MKS1, MLLT10, MLPH, MMP16, MMP20, MMP24, MMP8, MMS19, MND1, MON1B, MORC3, MPP2, MPP4, MROH6, MROH7, MRPL43, MRPS27, MS4A10, MS4A4A, MSLN, MTA3, MTCL2, MTR, MTRF1, MUC16, MUC2, MUC5B, MUC6, MYC, MYCBP2, MYH1, MYH11, MYH13, MYH14, MYH15, MYH2, MYH6, MYH8, MYL4, MYO10, MYO15A, MYO19, MYO1G, MYO1H, MYO7A, MYO9A, MYOM2, MYT1L, MZT2A, N4BP2L2, NAALAD2, NADK, NADK2, NALCN, NALF1, NARS1, NBAS, NBEA, NBEAL1, NCBP1, NCR1, NDUFB6, NDUFS2, NEDD1, NEIL1, NEIL3, NEK1, NEK10, NEK11, NEK8, NEK9, NELL1, NELL2, NEURL1B, NF2, NFATC2IP, NFATC3, NFE2L1, NFIA, NFIX, NFXL1, NHERF4, NID1, NIF3L1, NINL, NIT2, NKX2-2, NLGN4X, NLRC3, NLRP1, NLRP3, NLRP6, NLRP7, NLRP9, NMU, NOD2, NOTO, NOX4, NPBWR2, NPC1, NPC1L1, NPEPPS, NPHP3, NPLOC4, NPR2, NPY, NR2C1, NRG1, NRIP3, NRP1, NRSN2, NRXN1, NRXN2, NRXN3, NSD1, NSG1, NSMCE1, NSUN5, NSUN7, NTM, NTNG1, NTNG2, NTPCR, NUCLEOLIN, NUGGC, NUP205, NXF3, NXT2, NYAP2, OBSCN, ODAM, OPCML, OPLAH, OR13C3, OR1N2, OR2V2, OR2Y1, OR4A15, OR4C6, OR52H1, OR5AS1, OR5D18, OR8H2, OR8I2, OR9Q1, ORC6, OSBP2, OSBPL2, OSBPL7, OTOF, OTOL1, OTP, OTUD7A, OTX2, OXNAD1, P2RX4, P2RX5, PABPC1L, PABPC4L, PAGE5, PAK1IP1, PALM3, PAM, PANX2, PAPPA, PAQR8, PARD3B, PARP14, PATJ, PAX1, PAXBP1, PBXIP1, PCCA, PCCB, PCDH7, PCDH8, PCDH9, PCDHA2, PCDHA4, PCDHA5, PCDHAC1, PCDHB14, PCDHB3, PCDHB8, PCDHGA6, PCDHGB6, PCDHGC3, PCLO, PCNT, PCNX2, PCOLCE2, PCSK4, PDCD1, PDE4D, PDGFRA, PDHA2, PDK3, PDLIM1, PDZD2, PDZD4, PDZD7, PEAR1, PELP1, PER2, PEX16, PEX5L, PEX6, PFKFB3, PGAP2, PGAP6, PGK2, PGLYRP2, PGM3, PHACTR1, PHF14, PHKB, PHKG2, PHLDB1, PHYHIPL, PIEZO1, PIGT, PIK3C3, PIK3CA, PIK3R6, PIKFYVE, PIP5K1C, PITRM1, PIWIL1, PIWIL4, PKD2L1, PKHD1, PKLR, PKN1, PKN2, PKNOX2, PKP3, PLA2G4E, PLA2G4F, PLA2G6, PLB1, PLCB1, PLCB3, PLCH1, PLCZ1, PLEK, PLEKHA7, PLEKHA8, PLEKHF1, PLEKHG1, PLEKHH2, PLEKHM3, PLSCR3, PLXNA1, PLXNA2, PLXNC1, PLXND1, PMEL, PML, PMPCA, PNLDC1, PNLIP, PNPLA2, PNPLA6, PNPLA7, PODN, POLD1, POLM, POLR1F, POLR3A, POLRMT, POR, POSTN, POT1, PPAN-P2RY11, PPCDC, PPFIA1, PPFIBP1, PPHLN1, PPOX, PPP1R3C, PPP2CA, PPP2R1A, PPP2R2B, PPP4R1, PPP4R3C, PPP6R1, PRAM1, PRB2, PRDM1, PRDM2, PRDM6, PRDM7, PRDM8, PREX1, PREX2, PRKAA1, PRKCB, PRKCG, PRKD1, PRKG2, PRMT7, PRODH2, PROKR2, PROSER1, PROSER3, PRR29, PRRC2A, PRRT1, PRSS12, PRSS53, PSEN2, PSMA1, PSMD11, PSME4, PTCHD4, PTGS1, PTH2R, PTK2B, PTP4A3, PTPN13, PTPRB, PTPRF, PTPRG, PTPRM, PTPRO, PTPRQ, PTPRT, PVRIG, PXDN, PYM1, PZP, QRICH2, QSER1, QSOX1, RAB3C, RAB3GAP2, RABEPK, RABGAP1, RABGAP1L, RAD51D, RADIL, RAE1, RAF1, RALGAPA2, RAP1GAP2, RAPGEF1, RAPGEF2, RAPH1, RASA1, RASA3, RASEF, RASGRF2, RASL10B, RBFOX1, RBM11, RBM15, RBM33, RBM34, RBM47, RBM4B, RBMS1, RBP1, RECK, REEP4, REEP6, REPS1, REXO2, RFX2, RGL1, RGMA, RHBDF2, RHOT2, RIMS1, RIMS2, RIOK2, RNF123, RNF144A, RNF150, RNF152, RNF187, RNF38, RNFT2, RNH1, RNPC3, RNPEPL1, ROBO2, ROBO4, ROGDI, RPA1, RPL10L, RPL13A, RPL21, RPL27, RPL6, RPP14, RPS6KB2, RPS6KC1, RPS8, RPSA2, RSF1, RSPH6A, RTEL1, RUBCN, RUNDC3A, RUSC2, RXFP3, RYBP, RYR1, RYR2, S100B, SACK1B, SACK1H, SAMHD1, SAMSN1, SAT2, SBK2, SBSPON, SCAMP1, SCARF1, SCN10A, SCN5A, SCN9A, SCO1, SCRIB, SCYL1, SDK1, SEC14L3, SEC14L4, SEC24B, SEC63, SECISBP2, SECTM1, SEH1L, SEL1L, SELL, SEMA5B, SEMA6D, SEPTIN4, SEPTIN9, SERPINB13, SERPINF2, SETBP1, SETD1A, SEZ6L, SFMBT1, SFMBT2, SFPQ, SFRP4, SFSWAP, SFTPA2, SFXN4, SGK2, SGMS2, SGSM1, SH3PXD2B, SHANK1, SHANK2, SHC3, SHOC1, SHROOM3, SIGLEC7, SIGLEC9, SIK1, SIRPB2, SIRPD, SIT1, SIX4, SKAP1, SLA2, SLC12A1, SLC12A4, SLC12A5, SLC16A10, SLC16A12, SLC16A13, SLC18A1, SLC1A2, SLC1A7, SLC22A23, SLC22A9, SLC24A4, SLC25A30, SLC25A35, SLC25A37, SLC25A45, SLC27A3, SLC2A13, SLC2A14, SLC31A2, SLC34A3, SLC35F3, SLC35G5, SLC38A6, SLC39A10, SLC41A1, SLC43A1, SLC45A2, SLC4A4, SLC4A8, SLC5A10, SLC6A11, SLC6A14, SLC7A10, SLC8A1, SLC9A3, SLC9C1, SLCO1B3, SLCO4A1, SLCO5A1, SLF1, SLFN12L, SLIT3, SLITRK6, SLN, SLURP1, SLX4IP, SMARCA2, SMARCAL1, SMARCD3, SMC1A, SMC3, SMG1, SMG8, SMIM43, SMPD4, SMTNL1, SMYD5, SND1, SNX22, SNX8, SORCS1, SOX1, SOX14, SOX5, SOX7, SPACA3, SPAG17, SPAG4, SPARC, SPATA31G1, SPDYC, SPHK1, SPIN4, SPINT3, SPMIP7, SPNS2, SPRING1, SPRR2G, SPTA1, SPTAN1, SPTB, SPTBN2, SRD5A3, SRL, SRPK1, SRRM1, SSTR1, ST6GALNAC6, ST7, STAC, STAT3, STAT6, STC1, STIMATE, STK24, STK3, STK31, STK33, STRC, STT3B, STX10, STX18, STXBP2, SUGCT, SVEP1, SYCE1L, SYDE1, SYDE2, SYNJ2, SYNPO, SYT4, SYT6, SZT2, TAB1, TACC1, TAS1R1, TBC1D10B, TBC1D14, TBC1D9B, TBCD, TBX19, TBX5, TBXA2R, TCHHL1, TCL1B, TCTN2, TDO2, TDRD6, TECRL, TEKTL1, TELO2, TENM2, TENM4, TEP1, TERB1, TET1, TEX55, TFEB, TG, TGDS, TGFBI, TGM6, THBS4, THOP1, THPO, THRAP3, THRB, THSD7A, THSD7B, TIA1, TIAM1, TJAP1, TLE1, TLE2, TLE3, TLL2, TMED8, TMEM107, TMEM131, TMEM132A, TMEM132E, TMEM134, TMEM181, TMEM192, TMEM198, TMEM204, TMEM258, TMEM51, TMEM63B, TMEM63C, TMOD4, TMPRSS15, TMPRSS9, TMX3, TNNT3, TNRC18, TNRC6A, TNS1, TOMM22, TOP2A, TOR4A, TP53, TP63, TPCN2, TPD52L1, TPGS2, TPM2, TRA2B, TRAF6, TRAF7, TRAK1, TRANK1, TRAPPC11, TRAPPC9, TREML4, TRHDE, TRIM16, TRIM41, TRIM42, TRIM50, TRIM56, TRIM6-TRIM34, TRMT2B, TRPA1, TRPC1, TRPC7, TRPM1, TRPM2, TRPM3, TRPT1, TRPV4, TSEN54, TSLIG3A, TSPAN11, TSPEAR, TTC17, TTC23L, TTC38, TTC39A, TTC7B, TTLL12, TTN, TTYH3, TUB, TUBD1, TUBE1, TUBGCP2, TUSC3, TXNDC15, TXNRD1, TXNRD3, UACA, UBASH3A, UBE3C, UBE4A, UBN1, UBN2, UBR4, UBR5, UGT1A8, ULK1, UMODL1, UNC13A, UNC5B, UNC5D, UNC80, UPP2, UQCRC1, UROC1, USH1C, USH2A, USP15, USP32, USP43, USP48, UTP14C, UTP20, VAC14, VASH1, VAT1L, VCPIP1, VMA21, VPS33B, VPS37C, VPS8, VPS9D1, VWA5B1, VWA5B2, VWA8, VWDE, VWF, WDFY3, WDR11, WDR17, WDR19, WDR26, WDR33, WDR44, WDR59, WDR7, WDR89, WFDC11, WHRN, WNT7B, WSCD2, WWP1, XIRP1, XPNPEP2, XPO1, XRN1, YTHDC2, ZAN, ZAR1L, ZBTB41, ZBTB46, ZBTB7A, ZCCHC14, ZCCHC8, ZCWPW2, ZDHHC13, ZDHHC14, ZEB1, ZEB2, ZFAND3, ZFAT, ZFHX3, ZFHX4, ZFP28, ZFP64, ZFP69B, ZFPL1, ZGPAT, ZIC1, ZIC3, ZKSCAN2, ZKSCAN7, ZMYM3, ZNF101, ZNF141, ZNF174, ZNF175, ZNF189, ZNF208, ZNF268, ZNF280C, ZNF300, ZNF324, ZNF365, ZNF385B, ZNF385D, ZNF414, ZNF419, ZNF426, ZNF469, ZNF521, ZNF536, ZNF548, ZNF563, ZNF569, ZNF595, ZNF596, ZNF606, ZNF610, ZNF623, ZNF679, ZNF680, ZNF717, ZNF718, ZNF737, ZNF773, ZNF816, ZP4, ZPBP, ZPBP2, ZPLD1, ZSCAN26, ZSCAN9, ZXDB, ZXDC, ZZEF1
